Paper: PMC11479085
Source: Rummagene, which extracts columns of genes from supplementary tables. Genes are given as human symbols even where the study used another organism, and not in the table's order.

Column: plants-13-02802.nxml-Table_6-Gene_Name
Genes (5): CTNNB1, GAPDH, SHH, SRD5A1, VEGFA
